Paper: PMC8633588
Gene lists read by software from the paper's tables and supplementary files (Rummagene). Names were converted to human gene symbols, whatever the organism studied; row order is not kept.

Column: tnsci-2020-0200.nxml--Neurotrophic_factors
Caption: the injury site and promote cellular survival, tissue sparing, axonal regeneration, and functional recovery (**Table 3**)  Tissue engineering scaffolds that were used to deliver neurotrophic factors in the treatment of SCIBDNFNT-3FGF-2GDNFFGF-1NT-3, PDGFFGF-2, NGFHGFVEGFBDNF, NT-3NT-3 + VEGF
Genes (7): BDNF, HGF, GDNF, VEGFA, FGF2, FGF1, NTF3
